Paper: PMC9917435 (part 1 of 2)
Gene lists read by software from the paper's tables and supplementary files (Rummagene). Names were converted to human gene symbols, whatever the organism studied; row order is not kept.

Column: elife-71235-supp1.xlsx-Supplementary_File_1d-Unnamed_4
Caption: (SGDP) with no evidence of European admixture (Mallick et al., 2016) as an outgroup (**Supplementary file 1a**)  This is an excel file containing supplementary data in the form of 13 tables/sheets called (a-m).(a) presents the African samples used as outgroup for our Sprime introgression scan. (b) presents the full results from our Sprime scan. (c) presents Neanderthal matching Sprime segments. (d) presents results from our U and Q95 scan. (e) presents cis-eQTLs from our U and Q95 Scan. (f) presents cis-eQTLs from our Sprime scan. (g) presents trans-eQTLs from our Sprime scan. (h) presents expression of genes responsive to cis-eQTLs within the introgressed region in RNA-seq studies of infection by SARS-CoV-2 and related viruses. (i) presents expression of genes responsive to trans-eQTLs within the introgressed region in RNA-seq studies of infection by SARS-CoV-2 and related viruses. (j) presents data on all MPRA tested variants. (l) presents data from our ChIP-seq analyses. (l) presents our analyses on ChIP-seq data and predicted transcription factor binding sites (TFBS). (m) presents our construct sequences used in transfection studies
Genes (83): PKP4, PRKCQ, SEMA4D, PPP2R5A, WDSUB1, TANC1, ADAMTS14, HECW1, NEUROG3, PANK3, BNC2, FYB2, SH3RF2, RBM27, KRT80, GALNT18, MIDEAS, PRDM5, LARS1, LYPD6B, CDH10, CSMD1, AHRR, PALD1, ATP1B1, CCNC, CACNA1S, FSCB, RAD51B, ZCCHC2, TSPAN18, FARS2, GADD45G, SLC7A2, EYS, KCNH1, AGAP1, SLC9A9, PROSER2, SMOX, EEPD1, PRDM13, WWOX, USP45, VAT1L, PABPC4, LPP, ESRRG, SGCZ, GALNT13, BAZ2B, CNTN4, ANHX, DAPL1, BCL2L13, LIPI, EFHB, JAKMIP3, SLC71A2, GRIN2B, ZNF365, MAGI2, PDE8A, UMAD1, SLIT3, WDPCP, FBP2, CLEC3A, CHRM2, CSMD2, SLC6A1, CCDC91, PALM2AKAP2, ATP6V1C1, RBFOX1, TNFRSF13B, MACROD2, RNF175, SSPN, PLXDC2, AKAP13, MUC4, ROBO2

Column: elife-71235-supp1.xlsx-Supplementary_File_1e-Unnamed_7
Genes (352): ZNF592, BCL2L15, KLF3, GALC, TRABD, CTPS1, HLA-DPA1, STEAP3, LGALSL, LHPP, SRGN, SLC71A2, ZFP36L1, ULK3, RAB5A, ZNF491, DNAAF10, KRT74, SCMH1, ABCD3, ZDHHC2, KLHL42, JPT2, OTX1, PPP2R5A, NDUFS5, SYS1, KRT73, KBTBD11, LY75, DDX17, SNRPF, PSMD1, KCNJ11, AKIRIN1, ZNF598, AZIN1, ADO, RNF175, PIDD1, SLC66A2, KRT77, KLHL5, CENPQ, GOLGA3, SUN2, LRP3, LEMD2, MAN2C1, RNH1, GAS1, CHI3L1, ZNF140, CWF19L2, NMB, MMP8, ESPNL, CNRIP1, LTA4H, ZDHHC20, ZNF439, MYO16, PACC1, VPS26A, LEPR, ZBED4, SUPV3L1, FADS2, RAD1, TAF1A, SCAMP2, FBXO34, RELCH, SMOX, ITPR3, LMAN1, FBP1, PNMA1, OAT, MMUT, RBM25, CNN3, TOMM7, HLA-DOB, JOSD1, STX2, DPYSL4, COQ6, ANXA5, SLC15A4, FAAP24, LIN52, SECISBP2, SEC11A, MYRF, SUMF1, ZNF627, ANKK1, ATXN10, ABHD6, FHL2, SYNGR3, SLC8A3, COA1, URGCP, MYO10, FZD6, HEATR4, UBL7, MYO6, BID, DEAF1, COX16, KLHL25, BCL2L13, CBLN3, TMTC1, TNFSF13B, TRIT1, ENTPD6, POLR1D, FBLL1, ZNF169, NCR3LG1, PABPC4, ATP6V1E1, STAC, ATP6V1C1, PTPN22, RRAGC, SATB1, ITM2B, PIM3, ADAM10, FEN1, RASL11A, RARS1, CKS2, TTC12, CD151, RASSF7, MON1B, SFRP2, STOX1, HK1, GPR65, B3GALNT2, ZSCAN2, MDH1, ABLIM3, MTIF3, APOBEC3A, PHTF1, PAPLN, TMEM258, APIP, DCLRE1B, TMEM204, TPSAB1, WDPCP, CITED2, EEPD1, MRPS24, ZNF268, BMP8A, MACF1, MYBPH, PAM, PGP, ADORA1, TTC23L, ACOT4, SIGIRR, PPFIA4, BLVRA, NENF, CST7, WARS2, POLM, IFITM3, MARCO, ITPR2, WDSUB1, VPS37A, ZNF440, TANK, BAIAP3, PTGR2, NT5DC3, CSK, PDHX, NUMB, HAL, AEBP1, LPAR1, AP4B1, CHFR, KLHL30, EFHB, IRF2BP2, ERFE, LFNG, ACOT2, BRAT1, UBE2F, RHPN2, HYCC1, TPSB2, SGPL1, RTCB, USP12, ABHD13, BHLHE41, HPCAL4, PTDSS2, ZNF362, ACP5, USP45, NDUFB10, ADAT1, COX5A, PYGB, LNX2, DAXX, ZNF84, MYOM2, DBNL, CD302, ALPK3, SSPN, PRDM5, WWOX, SMIM43, PDCD5, TSHZ3, ZNF26, ZBTB22, SLCO4C1, DCTD, PHC2, LIPC, EGR2, IQCE, RNF220, COLEC12, C10orf143, RPS18, HLA-DPB1, VNN1, TESK2, KAT2B, TXNRD1, EEF1A2, WDR88, KRT1, SYCE1L, CUTA, PIK3C2A, DCAF4, KRT72, RNF20, MLST8, ARMH1, TPSD1, ADCK1, TMEM53, SP1, HRAS, CRELD2, ANO9, ALG12, RAN, SENP6, RSBN1, MRPS35, CCNA2, PSEN1, FAM120AOS, ZFYVE1, FADS1, PIGN, GPATCH1, CRISP2, PLEK, NUP42, IMMP2L, PPIE, STK17A, CYB5R1, ZNF605, MPI, ITPR1, CTDP1, MARCHF7, LMNTD2, PPP3R1, PTGFRN, TSLIG2, DAPK1, ATG14, IRF7, YWHAH, CHST15, MED4, DISP1, ZNF10, FBRSL1, AMDHD1, ANKLE2, MAD1L1, SEMA7A, STK32C, DNASE1L3, BEST1, SPRED2, ALKBH8, LEPROT, TAF1B, S100PBP, AKAP13, PADI4, ALKBH1, SUCLA2, ZSWIM5, GTF3A, SLC44A3, GLT1D1, PDHB, SANBR, TDG, PANK3, SLC25A16, MCTP1, PCBD1, RPP14, MLC1, TTF2, PPDPF, NUCB2, PDE8A, EEF1AKMT2, SEMA4D, EXOSC9, EEF1AKMT3, PML, LRRFIP1, A3GALT2, NDUFAF5, BAZ2B, MED6, JARID2, CD101

Column: elife-71235-supp1.xlsx-Supplementary_File_1e-Unnamed_8
Genes (353): COLEC12, CENPQ, PPIE, COA1, YWHAH, SLCO4C1, CNN3, COX16, ZDHHC20, CTDP1, SRGN, COX5A, SYS1, WDSUB1, HLA-DPB1, RRAGC, PABPC4, RASL11A, ATXN10, PAPLN, PCBD1, TSLIG2, STX2, KLHL5, NMB, LY75, TSHZ3, TMEM258, SPRED2, RBM25, SCMH1, CTPS1, LIN52, BAZ2B, MED4, TPSB2, IRF7, SP1, RNF175, NT5DC3, CKS2, BLVRA, SLC25A16, GALC, ABHD13, DAXX, PPP3R1, WWOX, PANK3, KAT2B, DCLRE1B, ANKK1, ZSCAN2, S100PBP, EEF1A2, KBTBD11, ITPR2, APIP, SFRP2, CNRIP1, MMUT, CITED2, VPS26A, BHLHE41, KLHL42, SSPN, TAF1A, NCR3LG1, TRIT1, KCNJ11, SEC11A, DBNL, MDH1, RHPN2, HPCAL4, ALKBH8, FBRSL1, LMNTD2, PIGN, ZNF491, HEATR4, BCL2L13, PDCD5, SLC8A3, NDUFB10, HLA-DPA1, LHPP, PPDPF, ABLIM3, SNRPF, ABHD6, ITPR3, LFNG, MMP8, LRRFIP1, EXOSC9, PGP, ATG14, CSK, DNAAF10, FBXO34, DDX17, DCAF4, PHC2, CYB5R1, CWF19L2, ANKLE2, POLM, LRP3, ESPNL, ITM2B, ZNF605, MYO10, SLC15A4, FZD6, MTIF3, SYNGR3, WDPCP, SLC66A2, MLC1, ZBED4, LIPC, HAL, STAC, SLC44A3, VNN1, BCL2L15, IRF2BP2, LTA4H, BRAT1, HLA-DOB, LEPR, DISP1, BMP8A, RPS18, KRT77, BEST1, ALPK3, PTDSS2, FBP1, MON1B, ERFE, SUN2, ABCD3, PADI6, FAAP24, RAB5A, CD302, RASSF7, RARS1, TDG, CBLN3, TBCE, ZFYVE1, ZNF598, TMEM53, TTC12, ZNF592, RNF20, PAM, SYCE1L, WARS2, CRELD2, MAD1L1, AKIRIN1, STK17A, A3GALT2, PTPN22, CRISP2, TXNRD1, MYO16, SANBR, TPSAB1, PADI4, ZNF439, ALG12, TSTD3P, BAIAP3, ANO9, PSMD1, PPFIA4, FADS2, FAM120AOS, PTGFRN, CUTA, PDHX, NUCB2, SUMF1, KRT72, CST7, RELCH, PIM3, ADAM10, PNMA1, SIGIRR, MACF1, B3GALNT2, SLC71A2, JOSD1, MYRF, EGR2, RNF220, ZNF627, DEAF1, SNX2, KLHL30, GLT1D1, NDUFAF5, ADCK1, LMAN1, NUP42, DPYSL4, TANK, TOMM7, SECISBP2, URGCP, SENP6, COQ6, TNFSF13B, POLR1D, GPATCH1, TTF2, ADO, PACC1, PDE8A, PHTF1, CD151, PIDD1, MYBPH, RTCB, NENF, RSBN1, SGPL1, SMOX, ZNF362, RAN, ZNF440, AMDHD1, FADS1, FBLL1, EEPD1, LPAR1, CCNA2, PDHB, EFHB, GTF3A, CHI3L1, LEPROT, USP12, HRAS, TRABD, ZNF268, TAF1B, PYGB, SEMA7A, ALKBH1, ADORA1, MAN2C1, ACOT4, VPS37A, MCTP1, PLEK, SEMA4D, GOLGA3, TPSD1, ZNF169, ZNF26, PPP2R5A, MYOM2, PSEN1, FHL2, LEMD2, ENTPD6, FEN1, DCTD, DAPK1, NDUFS5, MRPS24, MRPS35, OAT, ATP6V1E1, EEF1AKMT3, STOX1, KLHL25, MPI, ITPR1, JARID2, SUCLA2, TTC23L, PIK3C2A, AKAP13, HYCC1, BID, CD101, TESK2, ZBTB22, KRT1, SUPV3L1, SATB1, IFITM3, ANXA5, ZNF140, MYO6, RNH1, KRT73, STK32C, OTX1, IMMP2L, ACOT2, KRT74, LGALSL, CHFR, CHST15, UBE2F, PRDM5, PTGR2, SMIM43, LNX2, EEF1AKMT2, MARCO, ZDHHC2, ACP5, AZIN1, ADAT1, RAD1, ARMH1, ATP6V1C1, TMEM204, HK1, USP45, GPR65, ZNF84, RPP14, ZNF10, UBL7, TMTC1, AEBP1, ZSWIM5, WDR88, KLF3, GAS1, ZFP36L1, IQCE, NUMB, STEAP3, ULK3, MED6, PML, MLST8, AP4B1, APOBEC3A, SCAMP2, DNASE1L3

Column: elife-71235-supp1.xlsx-Supplementary_File_1f-Unnamed_9
Genes (1417): LANCL2, C11orf21, EEF1A1, NEFH, PPIP5K2, RSBN1L, SLX4, SURF2, NME7, KNOP1, WDR4, CNOT2, LINGO2, ABO, MOB2, PPDPF, QPCT, FIGNL1, CCZ1, PRKRA, BRSK2, SNX22, RRAGD, POLR1D, POLR3E, EFHB, WIPI2, NFIL3, LZTFL1, RRM2B, TRABD, MON1B, GPR107, TMTC1, RBBP4, TACSTD2, OAS2, ZDHHC17, KAT2B, MYOF, FCGR3B, CTC1, PPP2R5A, RNLS, AIFM2, UNC119B, BCL10, VEZT, TBXAS1, SFXN4, CYP4V2, SAYSD1, TAGLN, ANKRD55, GMFG, HLA-DRB1, CCZ1B, UMAD1, GMEB2, AFDN, LAMTOR1, TPP2, PTPRM, MAP10, DNAAF9, ANKRD22, KCNJ10, CWF19L2, C19orf12, CDH13, BAIAP3, CEP164, LIPN, EPB41L4A, MRPL19, ENDOG, FCGR2B, NDST1, IKZF1, OSBP2, SOD1, CALHM6, NUAK2, VPS37A, ACCS, SAMD4B, CD55, ATP2A2, ATF5, TIAM2, SPX, PTP4A1, GSAP, NEDD4L, TBC1D12, CARHSP1, HLA-G, HSPA12B, PBLD, HLA-DQB1, PRKCB, D2HGDH, PJA2, SEC23B, JAG1, C2CD5, RSPRY1, TNFRSF8, TNFSF12, GALNS, TRIM66, AVEN, TRIM39, PLEKHG1, MEAF6, TXNRD1, IPPK, NENF, ABAT, H2BC5, EPB41L2, KLF5, UBE4B, RHOBTB1, ANG, PTPRC, SEMA5A, FHL3, AKR1C3, KDELR2, SEC14L5, TNFRSF11A, NUCKS1, SLC37A4, TRAPPC4, RAP1GAP, ZDHHC11B, STK32C, ACTR1B, SDHA, USP45, MRS2, NTPCR, DEF8, CRACR2B, HERPUD2, FANCA, PDCD6, TOR1B, XYLT1, SUN1, ZDHHC4, RTN1, SEC62, NTAQ1, NFKBIA, RARS1, MGRN1, OAT, KCTD15, RBM44, DCTD, TAP1, L3HYPDH, LMNTD2, LYVE1, FES, ACOX3, TMEM131L, ST8SIA1, COL5A1, FFAR4, TBCK, TRMT44, IPO8, PCBD1, GDI2, TPSAB1, IFT38, RNF166, UCKL1, CBR3, JPT1, PALS2, CAPG, RNF144B, CDC25B, SIGMAR1, RECQL, TPSD1, PTPRB, NME8, TRIP4, GPD2, RAB5A, DCBLD1, MMUT, BCL9, LAP3, MCM3AP, FRS2, CCL28, BPNT1, NT5DC3, CASQ1, CUBN, FAAH, INPP5B, CLOCK, MICOS13, RFPL2, DENND5A, STMN3, STK39, NEK7, SEC11A, SIGLEC11, CHD3, MTFP1, MAN1A1, GNL2, SYCP2L, RBPMS2, PTPN12, OXCT2, CCNT1, CD207, FGD6, BIRC7, IMMT, STAG3, SLC19A2, DCAF4, PHF2, TFDP2, ASPDH, PLXDC2, PSEN1, PTK6, REEP1, MICU3, KLRC3, GTPBP4, KYNU, NAGPA, CTNNA1, EEF1AKMT2, MYT1L, ELOVL7, ZFP69, HMCES, TSPAN2, FAM167B, SPATC1L, C1orf115, PCYOX1L, MINAR1, GLCCI1, CHST15, BID, CDHR1, PGM5, EEF1AKMT3, RSU1, TRIB2, GSTZ1, FOXQ1, SLC28A3, NAA60, MARCO, PHC2, SOCS6, ZNF362, CBS, MCMBP, RPS14, RABL3, KCTD2, KLHDC9, KRT1, MRPL36, FRS3, ASCC2, SULF2, SHMT2, PPTC7, ZFAND2A, EIF4EBP2, NUDT6, SLC24A4, LZIC, CDCP1, SMARCE1, PDLIM1, ULK1, ATP1B1, LGALS3, CRIPT, ZNF432, KLHL30, GALT, MFN2, BNC2, CFAP36, MRPS35, LRCH4, NUDT14, RPS12, RNF141, NRROS, NAA38, NUDT2, RAPGEF3, SFMBT2, TPO, PIAS2, UBR4, FURIN, NLRP12, TSPAN15, RELCH, FLVCR2, ME2, IGSF8, ZNF518B, PTGR1, ARLN, PPHLN1, ZCCHC14, MED29, ALKBH8, ACOT1, ZNF318, CAST, C1QB, GMDS, C8orf58, MSR1, BCL2L13, NMD3, HNRNPH3, VPS35L, MASTL, VRK3, TCERG1, MARCHF3, VSTM1, WLS, SNW1, CENPS, RPL30, GLRX3, SUCLG1, FKRP, TMEM158, BLM, METAP2, FBXO32, NNT, TMPRSS3, CHPT1, BICD2, CSGALNACT1, DOK6, SSNA1, ATP1A4, ENTPD4, KIAA2013, RAB3IP, PRUNE1, TOMM40L, IARS1, GALNT4, IRF2BP2, AMPH, PNRC1, SLC25A29, MCOLN3, ITPR2, ALG12, SPRYD3, CDC42, MSH3, BAMBI, NEDD4, CAMK2D, CEBPG, RNF227, IFT54, DSTYK, FCRL5, TRIM27, GPR135, DRD4, ANKRD12, TRIT1, RGS6, IL11RA, TMEM242, GK5, ELOA, ABRACL, CYBRD1, HSPA8, SNIP1, FBXO34, GSDME, SURF1, NECAB2, ATOX1, NOL8, C15orf40, ANK3, FLT1, CARMIL1, HCLS1, DIP2A, MED4, MAD1L1, INAFM1, VNN2, P2RX4, ZDHHC2, TRIM68, SPRTN, CPNE7, CCRL2, SLC35C1, ZFP36L1, RPL15, SAMD4A, ESPNL, DHX36, PSMB9, MAP3K20, MLC1, TJAP1, TPM1, MRPS10, TRAF3, ARL4C, ABCC5, USP44, FCRLA, MPHOSPH6, PCSK7, GOLIM4, HSPG2, CD226, PYROXD1, PRDM5, RSPH10B, PRMT2, GSDMB, MAN2A1, FCRLB, DNAJB5, OASL, ECPAS, CDH26, PDE4D, PLBD1, FPR1, PEX6, MCFD2, BCL2L14, TRIM64B, DRC4, UBOX5, AGFG1, TRAF3IP3, SLC25A16, OPA1, AKAP7, FPR3, TTC19, ZNF853, TMEM41B, ZSCAN2, SELENOW, HIF1A, SASH1, TOP2A, RBM19, PTPN1, CASTOR1, KL, CPSF2, IGHMBP2, RAD1, APC, PNPLA2, HLA-DOB, CLN5, MEGF6, IFFO2, MSH2, KLC1, PANK2, PPIE, DDX60L, CCDC69, FNBP1, PUS7L, CEP19, UQCR10, KIF1B, KCNQ5, SNX1, GTF3A, KIAA0040, PTGS1, SLC35F2, MAP3K7CL, PDK1, ALG1L2, ZBED5, ZNF613, CDK10, TRNT1, ARHGEF7, CLEC4F, MXI1, S1PR3, FCER1G, TANK, AP3S2, BRK1, BCAT1, PRKD1, LACTB, SVBP, BBC3, TFB1M, C10orf143, EXOC1, HAL, OAS3, IRAG1, LMNB1, HACD1, SPATA2L, TESPA1, PUS1, PSMB8, B3GALNT1, DFFA, TMEM200A, EIF5, DYNC1LI1, FAM241B, ALOX15B, CCDC6, DNAJC18, CLPB, PAIP1, PHYH, STXBP5, C1QA, TSEN34, TLR2, SEC23IP, SLC35E3, CARD19, CXCR6, POLR3D, DSTN, DGCR2, NKX6-3, NET1, ESYT2, TDG, FAM114A1, CDC7, CEBPZ, CCT8, KCNMB4, SLC9B2, TCF25, GJB6, SPIB, PANK3, VPS9D1, VOPP1, LAPTM4B, ZC2HC1A, UFM1, NEBL, NUMB, ANKRD34B, SACK1A, EPSTI1, RGMB, AKR1C1, HLA-DOA, GSKIP, LOXHD1, SESTD1, EIF2AK1, NDUFA3, CCDC154, RARA, NCALD, CD48, DNAH6, ZNF287, EID3, CENPQ, SIPA1L2, ACOT4, SUCLG2, CCR2, LRRC56, GRID2IP, SEC14L1, PPIB, TRABD2A, MRTO4, JKAMP, SPMIP4, TBC1D32, CCDC146, DUSP18, TINCR, ZC3H12A, SPOUT1, ADCK1, ACP6, PUS7, PEX14, CENPB, CRY2, CLCN6, STOX1, DEPDC5, ATP9B, LINS1, CSNK1G1, CACFD1, APRT, UBN1, CCND3, GLUL, NCOA5, ERAP1, TMEM273, RPL36, MFAP3L, LPAR1, ALPK3, ZNF641, KRT72, SEMA4B, MED19, GSR, CD40, DTHD1, CSMD1, DUSP16, BAZ1A, ANAPC5, NUP37, ARG1, SERPING1, DKK3, TNNC2, ABHD18, SELL, FHIP2B, SEMA4D, TMEM156, INTS15, SCYL3, PPP5C, PPP2R3C, SAR1A, DCAF12, MYOM2, NSFL1C, BUD13, PAQR8, ZSWIM7, RASL11A, SECISBP2, SNX29, ZNF444, BRD1, UBL3, NUP107, DAGLB, STEAP3, ZDHHC14, DBNDD1, KIF16B, ITK, TMSB10, MTRR, NPIPB5, IGFBP4, AP3B1, PSD3, SPTLC2, UTP25, OTUD3, NMRAL1, BEGAIN, TM6SF1, SYNPO2, RNF216, PDE9A, CMTM7, DDX60, ST6GAL1, EOGT, DEAF1, ADAMTSL4, EEF1A2, PHIP, TMCC3, MSH6, GPR160, WDHD1, LARS1, ANKDD1A, ACADS, DPYSL4, BDH2, TIMM10, UBE2I, PKDREJ, FGF2, TRAP1, TMEM44, OAS1, HAPSTR1, CBR4, PKIA, GPN3, RIC3, YEATS4, OPRL1, HNRNPF, POLM, RETSAT, TMEM80, VNN1, ZNF276, HLA-DRB5, VENTX, CAMKK2, RNH1, EPHB4, PIF1, ZNF500, SF3A1, SLC16A3, PIGX, GM2A, TRIM58, DISP1, PILRB, FAM131A, MCTP1, CRISP2, LILRA6, EIF4ENIF1, FIRRM, TMEM204, GRB10, ADAM28, ZFP57, CD151, CTPS1, PRDX3, RTTN, PHOSPHO2, COL4A3, BATF3, TYSND1, MFSD8, DDRGK1, SEC61A2, L3MBTL3, SLC48A1, GADD45G, S100B, LURAP1L, MUC20, PTDSS2, GAA, SRD5A3, PMM2, NUDCD3, CDR2, TCOF1, PLEK, TNIP1, ETAA1, TAF1A, DIS3, SIGLEC14, IRF7, COL26A1, TGFBR3, SIRPB2, SKIL, ABCC4, PCNX2, RCBTB1, INSIG2, PLTP, NOC3L, WARS1, BLTP3A, P2RX7, FAM220A, LNPEP, IGFBP3, COQ5, USP7, ATOH8, TMEM252, STAMBPL1, PROSER1, LIAT1, SEC14L3, CDK18, PCED1B, NRF1, MAP6D1, RCVRN, ABCG1, PEG10, COG2, TSPAN31, RNF152, BYSL, OCM, SLAIN1, LRRFIP1, KIFAP3, ODF2L, ARRDC4, ARHGAP42, PON2, CR1, NEDD9, CKS2, DUSP8, FBXO31, LDLRAD3, SUSD3, ADD3, BICD1, WEE1, CRYBG1, CABP5, USP12, POLR1A, HPCAL4, NUDT7, AKIP1, IFITM1, POLR1F, DNAJB6, PSMD2, S100PBP, IFNL1, L1TD1, DNAI3, RAPGEFL1, MCOLN2, KIF26A, CHST13, SPG7, TENT4A, SNX21, PSMA6, ADAP1, NDUFAF7, HLA-E, LSG1, RSL24D1, VIT, NUDT16L1, NMB, EXOC8, FUCA1, LPIN1, FASTKD1, SRGAP1, COL6A1, WDR25, CSNK1D, SACM1L, ASAH1, FLVCR1, ZNF385D, SULT1B1, ITPK1, ARL16, HLA-A, FSCN1, MIMS1, RUFY2, C21orf58, HSBP1, METTL5, PAFAH1B2, HSD17B12, HIVEP3, ARPC3, PPOX, MRPL58, DENND2C, FAH, RIMOC1, TRPC6, UBE2E2, PKP3, EPRS1, PPP3R1, PLEKHO2, ASB1, VASP, MFGE8, METTL18, GCFC2, ZRANB1, STAT6, THBS1, CD59, MBTPS1, PDGFC, SLC9A3, PHTF2, NUP85, BLZF1, ARNT, RASSF7, NFATC1, USP48, PIGN, AFG3L2, AMDHD1, TSHZ3, IL7R, ACOT11, SAMD3, ASGR2, TOM1, RAI14, CENPP, HNF1A, HLA-DMB, NCSTN, RPL13, SFI1, MTFMT, PLCL2, MTHFSD, MSRA, SIRT4, PM20D2, AP3B2, SORCS2, BFSP1, IQGAP1, SETD4, TAP2, GATB, YBX3, CTNNBIP1, FOLR3, EP400, PLOD1, CCR5, DGLUCY, NT5C, RNF175, ABCF3, LHPP, METTL9, CMC1, OSGIN1, ALKBH1, ESR1, MFF, RXYLT1, TMC4, F5, ITFG2, LONRF1, KLC3, AP5S1, PITPNC1, ANO6, TAF1C, GPR146, NHLRC3, BTBD1, IRF6, BICRA, TAFA2, VIPR2, LRRK2, SPPL3, TUFM, LNX2, MX1, DDX51, RPAP3, POC1B, UBASH3A, VDR, PLEKHA1, METTL14, MOAP1, CXXC1, KLHDC10, SNRNP27, HLA-DQA1, KCNAB3, ASCC3, PABPN1L, SCAP, UFSP1, PIERCE2, RESF1, IKZF5, MACROH2A2, NOP53, TRIM10, ANXA6, KCNK17, PIWIL2, C1D, FAM120AOS, TMEM121B, CCPG1, RUNX2, FPR2, A3GALT2, ZNF831, CAMK1D, ASB13, DTX2, IFITM3, ARHGEF10, COL6A2, ROGDI, BRD2, SLC36A1, GOLGB1, RETREG1, AMIGO2, IFITM2, ERP27, PTPRN2, SYTL2, MLEC, GPR180, SPARC, TRERF1, WDR19, MAP1LC3B, CPNE8, TMEM88, EPAS1, TSLIG1, STING1, DAB1, C1orf74, TMEM63C, UPK3B, PXDN, AK2, SSRP1, DNM1L, TFAP4, CBR1, BORA, COG1, GCH1, ZNF592, OSCAR, ZMIZ2, DAAM1, OAF, IQCB1, DPYD, SGK1, SIRPB1, DPY19L2, ZBTB7C, SRGN, DCXR, HDAC7, XXYLT1, CNOT12, PHF14, C9orf78, GOLPH3L, ERAP2, PTX4, SIGIRR, NDUFA12, ACSF3, HECW2, SPIRE2, RBP7, KLHDC4, ZCCHC2, ERCC8, NR2C1, HDGFL3, SIGLEC16, ANK1, MTHFR, TATDN3, CCR1, OXCT1, PNMA8B, MRM2, TMEM60, PRKD2, TMIE, PRDM8, ITIH4, NRAS, UBE2F, ZNF616, EXOC2, AHI1, SMPDL3A, ARMC7, PCLAF, FKBP1A, TEX29, SLC66A3, FAM110A, ADARB2, PIGM, RGS10, GPR141, HORMAD1, HAVCR2, ACTA2, TMEM9B, MTUS1, MMP8, NUP35, TRIM24, NAT1, SFRP2, CCSER2, PPA2, MMP9, ATXN3, AMPD3, PISD, ZBED4, KAT14, TTC23L, DNAAF10, YBEY, CCR3, ADGRD1, CR1L, TRAPPC2L, MYCBP2, MRPL21, TPPP, PPP1R21, HTATIP2, HLA-F, RNF185, ADAM19, NDUFV3, OGFRL1, UBXN2B, LRRC2, CSF1R, NLRC4, PHF11, TCN2, BORCS6, C12orf76, GCN1, CD244, HTRA1, TFF3, FGD3, RANGRF, NINJ1, ST8SIA6, FIS1, DUSP12, TMEM192, GNLY, GLRX5, DNAJC25, KLHL5, SEC14L4, LSS, PIDD1, C10orf88, STK33, LPL, MTARC1, DHRS3, FTCD, ILKAP, SCART1, HSDL1, CITED4, COPS3, DCP1B, RALBP1, NSMAF, SH3YL1, ENDOU, LONP1, CTSK, KCTD12, MIF4GD, ZNF649, RRBP1, NELFB, AEBP1, SLAMF7, FAM177A1, CHMP1A, KTN1, COXFA4, MRI1, ATP23, VAMP2, RPH3AL, SCLY, GNAS, BBS12, MACIR, WDR73, DAPP1, ASAP1, C10orf105, USP3, ANO9, SNRPF, PGBD5, EIF4G1, PIGH, DNAAF1, SIDT2, PPP2R1B, DNAAF5, SGPL1, POLH, PMS2, MAPK1IP1L, RAC1, FSTL1, CRELD2, ACTR3B, RAB7A, RBM11, MED20, LRRC1, TMEM106C, KLHL42, SWAP70, GLS, MTHFS, SLC71A2, PRXL2B, LTA4H, ATP6V1E2, PACC1, HLA-DQA2, ABLIM3, DCTN5, UST, SDCBP, YIPF3, PAPLN, TIMD4, PTCH1, TNFRSF1B, THRA, USP53, HELLS, NLRC3, ANKRD36, RPH3A, CLEC7A, PEA15, OSBPL3, PIM3, CASC3, PIK3IP1, UBAP1, CRTAM, ERFE, DNA2, PPL, MTIF3, POMT2, TSPAN9, BORCS5, AKR1C2, INPPL1, PACSIN1, SRP54, RPP25L, GRK5, TP53I11, GNPTG, PAM, OMA1, FGD4, ATP1B3, XPNPEP1, STON1, TTC27, ZNF143, RNASEK, TRAF6, RTP5, SEC24D, TPSB2, HEATR5B, CUL7, NRG1, INPP5A, SLC1A4, EIF2AK2, NSUN2, GUCA1B, LCLAT1, ADISSP, PEPD, REEP4, PPFIBP2, RITA1, ATL2, POP7, WWOX, CCDC93, WDR11, BOK, MRPS7, TMPPE, CYTH3, CEP135, NHSL3, CLDN5, TRIM33, INSIG1, FBLL1, ZC3HC1, PTMA, ME3, RAB3GAP2, SLC37A1, MAFB, HP, B4GALNT4, ATP6V1E1, SURF6, AZI2, IFTAP, GOLGA7, SPATA6, PIP5K1B, FGL2, FAM177B, GOLT1B, EXOC3, CLCN7, ADM, NSL1, CEBPZOS, ADAMTS17, C12orf43, NCOR2, CCDC141, PAM16, UNC5B, APH1B, SEPTIN2, CLDN20, DLK2, SDCBP2, NCKAP1, CD86, MCRIP1, TSKS, UBE2H, DOP1B, USP15, CCDC127, ZNF577, SLC18B1, PFKP, HRAS, PCM1, CNOT7, TPM2, MFHAS1, CCR9, SLC9A9, FAM20C, LYZ, MC1R, HES6, LRFN1
